Paper: PMC5875732
Gene lists read by software from the paper's tables and supplementary files (Rummagene). Names were converted to human gene symbols, whatever the organism studied; row order is not kept.

Column: v1.xml-Table_1-Expression_altered_by_early-life_exposure_to_Pb_LEARned
Genes (13): NR4A3 KCNJ4 OPRD1 CALM3 IQGAP1 SDHA OPRM1 RAB32 RAB5A STX7 RAB5C HMOX2 PLA2G2A

Column: v1.xml-Table_1-Expression_not_alteredby_early_life_exposureto_Pb_unLEARned
Genes (12): CLTC GDI2 DNM2 GDNF DRD1 GABRG2 CAPN3 AP2M1 DAO HTR1B GNB1 HK1

Column: v1.xml-Table_1-Unnamed_2
Genes (13): SCP2 STXBP2 CETP ADORA1 CHRNA1 EFNB3 CRHR1 GABRA3 SYT1 FABP5 CALR DBH ANXA3

Column: v1.xml-Table_1-Unnamed_3
Genes (10): NF2 RABGGTA PITPNA POU4F1 PLCG2 HLA-C PEBP1 PCSK2 PEX5 PRKACA
